Paper: PMC7505075 (part 2 of 2)
Source: Rummagene, which extracts columns of genes from supplementary tables. Genes are given as human symbols even where the study used another organism, and not in the table's order.

Column: peerj-08-9822-s009.xlsx-unique_X_cluster_gene-Gene_Symbol
Caption: the greatest number of repeat elements (102) in all the clusters identified (Fig. 3A, **Table S9**)  Genes and repeat within X and Y sperm piRNA clusters  Click here for additional data file
Genes (10): TP53BP1, ELFN2, MLC1, BTBD17, WIPF2, EPB41L1, GALC, KIF19, GNAL, ZNF572

Column: peerj-08-9822-s009.xlsx-unique_Y_cluster_gene-Gene_Symbol
Caption: the greatest number of repeat elements (102) in all the clusters identified (Fig. 3A, **Table S9**)  Genes and repeat within X and Y sperm piRNA clusters  Click here for additional data file
Genes (6): H1-4, H2BC5, PKDREJ, ROR1, H1-10, ATXN7L3B

Column: peerj-08-9822-s004.xlsx-up_DA_miRNAs_in_X_sperm-genesymbol
Caption: and 1,224 genes, respectively, for three upregulated DA miRNAs in X sperm (Fig. 1, **Table S4**)  Predicted targets of DA miRNAs  Click here for additional data file
Genes (1580): GRK7, HHIPL1, LTN1, SOWAHB, TRAPPC10, VSIG10, KLHL7, KCNU1, ARSB, CLCN5, FNBP1, LPO, AKAP11, HYOU1, SLC35E1, GSAP, APH1B, DLX1, TMIGD3, DZANK1, SLC45A3, TBC1D14, NOSIP, FAM168A, TENT4A, FAT1, NSD3, KIRREL1, WNK2, CREBBP, MRTFB, BEND5, NFASC, ZMYND8, GMPR, CCDC17, CELF6, FBXO38, AASS, BOLL, TERF2IP, LRP1, ELOVL6, RGS22, HMGCR, PIK3R5, OLIG3, MON2, SLC7A14, BLTP2, SRF, FOCAD, ATM, GGT1, FAM149A, CPD, USP11, ITM2C, ANK3, PYCR1, CTDSP2, CNTNAP4, PLBD1, SRCAP, MRM3, CTXN1, NAA15, LRSAM1, DPP8, PPP1R10, ATN1, QRICH1, IPO8, NEMP1, TMEM97, PCSK6, ITGA2, NFATC3, ADCK2, SLC4A3, LIFR, TENM4, CRY2, TLE3, SSBP2, SDE2, TTC1, FRMPD1, CCR1, PSD3, CBX8, KCTD3, OR56A1, FAM20B, RBM43, ADAMTS19, ZNF236, HIPK1, SPAG1, PLD1, CCSAP, MED14, STRBP, MAU2, PPP4R3A, OLFML2B, TACR2, TRAPPC2L, RLIM, CFAP210, RPL15, SLK, ARHGAP42, TLN1, POM121L2, AZIN1, CD96, SULT1C3, YBX2, UBTF, C8A, PATJ, INKA2, SEMA6D, PLEKHF1, PODXL, CREBL2, AMDHD2, MOB1B, NMT1, MZF1, GCDH, CH25H, CELF4, SRRM4, NEDD4L, ECPAS, KIAA0753, KAT6A, BRPF3, PHF20L1, XDH, MAGI3, FPGT, CBL, PCGF2, SUPT16H, AARS1, ZBTB39, LYPD4, IRAK1BP1, FEM1B, CIMAP1A, NHERF4, MIGA1, CNOT10, ATPAF1, TMEM192, IL12RB2, CDHR1, M6PR, KIAA1958, DBN1, RHOJ, CYP17A1, FLNC, LRRC2, H1-0, KCMF1, SAMHD1, HDAC4, ZNF451, ADNP2, GSDMA, BYSL, NDUFS1, HM13, GPR155, ADA, EPHA5, MEPE, BMPER, ALKBH2, FES, CLEC5A, STK38, GK, MIF4GD, GRAMD1A, EGFLAM, ERC2, ZFAT, VPS4B, TUBG2, TRIM52, ERMARD, AGRN, ACSM4, TNRC6C, DDX25, PTGFRN, ZNF174, PAK1, MUS81, CD52, DOK6, DDX5, ISCA2, MAPK8IP2, PAPOLA, ALOX15B, MNT, SMYD2, PLCB2, NOTCH3, PIP4K2C, STAC3, KIAA0319, ZNF638, ACACA, PYCARD, NPHP1, IER5, SARDH, BRWD3, RMND5A, FHIP2A, MFSD11, ABCD1, BTN1A1, ABHD17B, B3GALT2, CAVIN1, IRGQ, RND3, PEX19, PITX3, PRKCH, SETBP1, DNAH17, PPARGC1B, DKK2, TCAF2, RTN3, DCLK2, MTUS2, ABCC6, AFTPH, CC2D1B, OGDHL, ITGB1, LASP1, ITPKC, CEBPG, CLCN6, EDRF1, SPATA6, JAG1, LYST, PKHD1, ESRP1, GALNT1, RIC3, VPS4A, PTPRA, GABRD, BRCA2, BTNL9, AMBP, DOCK9, CSE1L, KRT85, KIAA1671, FBXL18, FAM184B, VASH1, ERLIN1, PROP1, IMMT, TAB2, SPPL2B, TIPE1, KLHDC8B, KCNT1, TBC1D20, MRAS, PARP9, KXD1, DBNL, IQCH, FOXE1, STT3B, OR8K3, PRAF2, ASB2, PAN3, ULBP3, CPSF3, IL12RB1, FOXN1, IRS1, APOD, FBXO31, TP53I13, ANKRD16, PHGDH, ITSN1, FSCN1, MYCBP2, CSMD3, GCFC2, SLC39A9, SYTL2, PRSS8, STK3, HEPH, MFAP3, BCORL1, CDH5, RERE, CEMIP2, PLD2, SYP, GON4L, SLC29A1, NNAT, PYGO1, LINGO2, MYO1A, MRC2, OXGR1, EPM2AIP1, CLIP2, DCST1, TCF15, ACTN2, TXLNA, COL4A2, SLC39A12, BUB1, USP10, PML, TPGS2, TBXAS1, SLU7, SH2B3, TWSG1, NXF1, NIPSNAP1, GDPD1, FAM131B, TCEANC2, EDC4, APC2, SRPK2, PLCH2, CDK20, ARHGAP21, SLC12A9, PLPP5, HPN, ADCY9, GLTPD2, SETX, ASTL, SPACA4, FAT4, DVL3, TCF12, MCC, THSD7B, CD300LG, TRIM66, SELPLG, KLHL34, TFG, NSF, NCAPH, PLIN3, TMEM39A, IGSF6, SNRNP200, SLC4A1AP, TNXB, SRPK3, OGFRL1, PAM, ASXL2, SMIM19, PCDH8, BICD2, ARHGEF17, MACROH2A1, HPS1, NOP58, TCTA, EVC, IPO11, CEP192, ADRB3, PRKG1, BIRC6, GALM, ZC3H6, A2ML1, ZNF2, GTF3C1, TUBB4A, AMDHD1, TIPARP, TMC8, CDH4, ANKHD1, ADGRE3, TMEM82, ANKRD22, P2RY4, MAL2, MERTK, MAGI1, RALGAPA1, CTC1, RAB3GAP2, NUFIP2, INPP5K, PLCL1, LYZL6, KRR1, DOCK8, METTL9, ATP6V1G2, XPNPEP3, ADAMTS3, STAB1, POMGNT1, ABCA10, SLC19A3, TNN, MGAT5, CHST13, JADE3, PI4K2A, RELN, AMT, BRAF, TMEM115, CCNG2, SEC61A2, DNAJA1, STRC, PHKA2, MAGED1, TNFAIP8, AHNAK, NHS, SLC4A1, SLC1A5, STK36, SNAP23, LRRC8C, ASXL3, ACADVL, CDC42BPG, ASH1L, IGSF9, SNRNP27, COASY, FOXI1, RFX7, SLC15A4, FAM184A, FST, MYBPHL, INPP1, PPP1R3G, MFSD8, AGO4, CNOT6L, CKAP2L, TUBB3, DIS3L2, MSR1, CYP19A1, MROH2A, ADAMTS2, USO1, CALCR, MEGF8, MRPS27, ATP10A, P3H1, SPIN1, DENND4C, TRIM41, ICAM3, TENT5D, NKTR, CYFIP2, PRAM1, MAP4K5, CCDC40, CCDC43, GCNT4, ZBED5, PRPF38B, SLC44A5, CSNK1G2, CDH22, CDC16, PLEKHG1, SLC49A3, ADCY2, TEX10, LATS1, SCN1A, CDC42EP1, CAPN5, ENTREP3, GPR63, FZD1, OR51A7, OPLAH, NALF2, LPAR5, BNIPL, SYT2, NOS1, MYBPC3, DOCK3, LOX, SLC8A1, HCFC2, CARM1, TIMM22, MRPS15, NES, ZXDC, AP5B1, TULP4, KRT18, DOCK7, CILP2, REV1, MROH8, CD3G, CACNA1A, TF, KRT74, DCN, MAP2K4, TRIM28, VWF, TRIM25, KNTC1, ZNF521, COL6A1, DDX19B, CSNK1G1, PIEZO2, FRMD5, SLC38A3, KNSTRN, NRSN1, SV2A, DSG2, GRIN3A, MADD, GBP4, ATXN7, LDLRAD4, CPT1A, PROSER1, RSF1, BBS1, DPYD, SLCO3A1, ARHGDIB, ZBTB5, PLCG1, GIGYF2, TMEM33, ATRX, MBD5, OLIG1, LSR, HERC2, INSM1, RPS6KA5, OXER1, PCSK1, ITGAE, SRI, TIMP4, N4BP2L1, CYB561, PRR5L, GEN1, PDLIM3, RARS1, SCARF2, TMEM125, SLITRK4, RBM5, ARL5B, EGFR, ZBTB10, RAB24, ARL6IP6, PISD, GEMIN5, MYO6, ABTB2, NDUFV3, ANKRD53, PDK4, KARS1, YOD1, DECR2, TIMCC, NFRKB, CHRND, TMEM9B, ASMT, NLRP14, CLEC2D, CIITA, PTPRM, DEF6, PRELID3B, ALDH1A2, UBLCP1, PTBP3, MARF1, ZSCAN29, POU4F3, DAPK2, SLC7A6OS, NRIP1, LITAF, ABCB8, ITGA8, CLUL1, HIVEP2, OSBPL8, CDHR2, NUDT2, FRYL, CAMK2B, APPBP2, CORO1B, SMIM7, GAPDH, KLHL2, CACNG4, SLC25A33, EXTL3, PARP8, ZZEF1, PRTN3, EYA1, SMURF2, MED13, ASTN1, PPM1D, CHM, OLFML2A, ENPP3, OGDH, MBD3L1, MFSD6, UBIAD1, KIF14, TECTA, SKAP2, DHX40, ARHGEF10, AP1M2, RBFOX2, BOD1L1, MYL2, MAP2, TENM1, NEBL, SPATA13, PURB, NRP1, GOT1, CADPS2, PAQR8, PJVK, GCNT2, IGDCC4, KCNT2, USH2A, CMYA5, RAD50, RYR1, INSRR, KRT16, TRPM2, SERPINA3, UBA7, GPRC5A, ATP6V0D1, PLEKHH2, ATP7B, WBP2NL, GLI2, CSPG4, SLC1A2, INTS7, N4BP1, ANKRD1, AKR1D1, HNF4A, KIF3C, GPRIN3, ITGAV, TRIOBP, CAP2, ZNF286A, GDAP2, RPL35A, MCM3AP, ASB11, ATP6V0E2, ELOA, PADI2, ARHGEF12, VAMP8, GDPGP1, NFAT5, DOCK2, GPR108, IRAK1, NRXN2, COPA, OBI1, MRPL53, KCNMB4, CTTN, FN3K, ANTXR1, LCA5, SLC26A9, IL1R1, VPS13D, AGPAT4, NR4A2, IARS1, DENND4B, BCL2A1, ZNF32, ITPRIPL2, UBB, CNGA3, TNK1, NEO1, POFUT4, SIPA1L1, KRT1, MYOM2, SRSF2, CASP8, HIC1, GSG1, ZNF891, XKR5, CDK16, CCR9, KLK5, USP47, KCNH5, ABCA3, NSUN6, GRM3, KCNA1, CTNND2, ALCAM, CNR2, DNHD1, CROCC, ENKD1, DYNC2I1, ILF3, SPATA20, ITGA4, FAM221A, NF2, EBF4, DPPA4, COL2A1, DCAF5, CATSPERB, DNAH9, CDC42BPA, CCSER2, CPA1, LINS1, GPR101, ROBO1, NEB, KMT2B, EFEMP1, CLUH, NECTIN4, SHANK1, PSMD2, PACSIN1, TUBG1, NLRP1, MARK3, ADAM17, LPAR1, DIP2B, ELF3, APMAP, CUL7, NMI, TBC1D13, HCRTR1, CTCF, CREB3, STARD3NL, SP4, MAST3, MYD88, ARHGAP28, ABCF1, PEAK1, KIFC1, APBB1, TNS3, PHRF1, NOP14, OMA1, CDNF, ANGPTL7, PDS5B, CCSER1, CNTRL, PAN2, DNAJB1, HERC3, TNKS, KIZ, CNGA2, GSE1, ZDHHC15, SLC23A3, MINAR1, DYRK4, KMT2C, MAP3K20, FAM219A, COMT, SMCO1, NUP98, SLC39A10, GBP2, CRYBG2, NIPAL1, NEK3, DNAH5, FSD2, USPL1, SMARCA2, PHIP, PNPLA8, FUT4, RASAL3, NDFIP2, FBP2, OAT, ZNF383, MYO18B, RHOBTB3, MAP3K9, PARN, GPR143, HOXA2, MRPS21, ELP1, PTCH2, TAPBP, ZNF502, UBE2N, TACC1, SELP, CSMD2, CFB, NOS3, SP140L, GPC3, INTS1, HAUS5, EIF2B1, XRCC6, ITPRIP, SLC6A11, UNC80, PTPRC, KDM7A, FLT4, ARHGAP10, GLG1, PUDP, AMIGO2, ARHGAP29, UIMC1, ANAPC2, CDH15, GNB1, POLR3K, MAML2, MISP, KIF12, THOP1, NCOA4, IL17B, HECTD2, CLDN9, GPR157, IL1RAP, PSMC3, TCERG1, CAMK2A, COL8A2, TMEM132E, SFRP1, RHOQ, PTPDC1, TBC1D30, FAM169A, SACK1E, RASL10B, SEC16A, TLCD5, GLCE, PRICKLE2, CNPY1, PLPPR2, SLC9A6, JADE1, DHRS1, PPFIA3, EBNA1BP2, RBSN, ABHD17C, AADACL3, LAMB1, USP43, CMTR1, GLI3, CHRNB3, GALNT10, SMIM13, TSSK1B, PAFAH1B1, SLC26A11, LRRC74A, CCDC171, BLK, LIPT1, WNK1, F11R, RCOR1, PRSS12, TTN, SLC6A8, GPCPD1, CDC27, THAP9, ABHD12, COL12A1, PLXND1, SLC30A2, THOC6, USP48, NEK11, SNAP25, TMEM132B, PDIA6, A1BG, DHX8, RNASE1, PLEKHS1, ACSS3, OR6Y1, RAP1GAP, PI4K2B, CHUK, ABCB4, MCEMP1, FAM171A1, CNNM1, ASPHD1, BTLA, RNF130, TTPA, MSRA, IL31RA, SLC17A6, CATSPERG, PTTG1IP, RBM42, SERPINB7, SYK, PRR30, ATP6V0A1, FGD5, MARVELD3, NOTCH4, NCK1, CRAMP1, CHD6, ISLR2, TTLL5, LHX9, PLTP, SLC38A2, MYO15A, USP39, CHD9, MAGED4B, UEVLD, ADAM10, FAM91A1, TDRD3, OR4E2, ZSWIM6, TTYH3, SLC39A13, VIT, SMAD2, DNMT3A, SESN1, ZNF746, TAFA2, NUMBL, NRBP2, XPO6, CSF2RB, FBXW5, SI, ACAD9, ZBED2, RAD21L1, SLC17A2, XRN2, MSS51, VAPB, CSTF1, TADA2A, LLGL1, PABIR2, TEC, SMO, RFX3, EXOSC7, LEPR, MGA, SCP2, SP1, ERFE, COL14A1, TMEM63B, NAMPT, COLQ, RAPH1, ESPL1, GDF9, ARHGAP20, CDC45, FBXO41, SGSM2, ADNP, NKRF, PCDH15, TAF13, DPP3, MATK, HAUS3, WASHC4, CTSV, SDC4, FNDC7, ANKRA2, EPHA6, CWF19L2, SLC28A3, PITPNM3, DRC1, ALPK2, TGM7, ITGAL, TPCN1, CUL4A, SLC2A4, FOXH1, PARP14, FAM131A, LRRC66, PRKAB1, PLXNB1, SLC6A17, BAIAP3, CAMK2N1, ABHD5, CLIP1, MPRIP, SNTG1, SEL1L, SLC12A6, ATP6V1A, SERPIND1, SP7, SYNDIG1, NARF, ANOS1, EIF2S1, LTV1, CIART, FANCB, PLAC8, PKP4, LAMP3, MYADM, MKRN1, GNPTAB, SNAPC2, TMEM106C, RASA3, MIB2, WDR1, HSPG2, SCO2, NPHS1, PODN, SMPD2, CCNB1IP1, PIK3IP1, ZNF280D, MIOX, TRPM1, GSDME, COL4A4, ZNF407, CDH23, SMURF1, CUX2, MROH2B, WDHD1, ABAT, PDZK1IP1, KCNQ2, CAMTA2, ZNF644, CIAPIN1, P2RX5, ST13, NECAP1, ADO, FHL2, DCLK1, SEC16B, ASNS, NCBP3, DDX54, ZFR, PPP3CC, CECR2, SCLY, RAB7A, KDM4C, SV2C, ANKRD11, NSUN3, GPR85, RALGPS2, C1QTNF3, JAK2, MCPH1, DAPK3, MATN4, TUBA1B, TJP2, SMYD1, PRXL2B, MACF1, FBXO36, LRP10, MINDY4, OS9, VAPA, SNX15, SACS, AP2A2, ZNF500, RRAGA, ATP8B4, GLRX2, TMUB1, IRF2BPL, RAB11FIP2, RGS19, PDLIM5, OR6A2, TXK, APOA5, KCNH7, TMEM185B, ACVR2A, BRCC3, BLTP3A, CACNB2, PLOD1, H3-5, FBXL22, AMBN, TYR, SLC25A14, TP53BP2, USP54, USP37, NHLH1, ITPR3, ADIPOR2, ERCC3, SH2D7, SCN11A, GNPDA2, ASPH, PDHA1, HMCN1, FBXL16, SLAMF8, FBXO40, ETNK1, KCNB2, RPS6KL1, ZMYM3, HPS3, PTK2B, RGS3, ALG10, SLC16A11, FGF12, UBR5, RPS6KA4, CACNA1H, PTGDR, ITPR1, TMEM102, ATOSA, NXPE3, CLASRP, IL36R, CA9, THSD1, CRCT1, LURAP1, CDT1, SPIRE1, EPHA1, ASPA, CAPS2, CEP170B, EFNB3, DARS2, RNF19B, RAPGEF5, MAP3K1, CENPF, UBE2W, POLDIP2, TMEM38A, SEC24A, ZFP69, PPFIBP1, PGM2, ZC3H14, SLC4A9, CARMIL3, OPRK1, ACP1, KAZALD1, APBB3, ABL1, ZRANB1, HEG1, KDM5B, GJB3, RTN1, KLHL14, ECE2, NCOA7, ABCA7, MYOM3, SUCO, TNKS2, LRGUK, STRAP, UCHL1, PTPRQ, IQGAP3, TSPAN2, VCL, FHIP1A, ABHD16B, NOD1, RREB1, BAZ2B, TLR3, CENPE, PIP5K1C, NPM3, SLC35E2B, ARHGEF37, ABCC3, RRP12, IKBKG, CNOT8, KHSRP, ABHD18, ELFN2, PIRT, MYO5B, CCDC85C, OR5B2, BLVRA, ANKRD6, PELI2, CALHM3, CDC20B, ELF5, ZBTB4, TRPA1, NUP107, MED24, PPFIA4, ZFX, SLC16A1, TEX14, MDN1, ARFGAP2, DNAH1, FRMPD3, HDAC1, EVPL, MEF2D, VNN1, RNF169, TLR2, DENND4A, FLYWCH2, LTC4S, TUBB4B, CLEC12B, NDE1, CANT1, AGL, CTSH, CTSZ, ATXN1L, TDRD5, NBEA, LCMT2, RNF220, RTF1, DTX3, MMP25, GTPBP4, AGO1, NYNRIN, KRT81, IL1RN, UBTFL1, SENP5, ZNF839, ATP6AP2, HDAC10, PARD3, DIS3L, PGM1, DNAL4, ENDOD1, ATXN1, HPS5, KCNA4, TYW1, SLC33A1, GAS6, NUDT16, JMY, ZBTB40, SPTBN4, SNX25, DNAH12, TIAM2, CHRNB4, PDE12, ARHGEF9, COG3, ALK, EFNA5, ACBD3, NUDCD3, ZAN, NIPBL, UFD1, VCP, MAP9, TSPAN12, FRAT1, SGK1, DDO, ZNF335, DOCK4, SLC4A10, FARSB, APCDD1, SPDL1, SF3A3, TCHHL1, TNFSF9, AFF2, ADGRL1, CAMTA1, TRIM9, ALG11, SEMA4F, TOE1, MEGF9, EPG5, ENTPD1, ZIM2, PEX10, RUNDC3B, GRHL2, ZNF831, TTC34, SLC11A1, HK1, CC2D2A, TRMT61A, NFE2L1, GRIN2C, ZBTB43, SIRT5, FAM171B, FLNB, SMYD4, CD68, ACO2, GPR50, ZNF541, DLL4, MUTYH, SLC4A7, KIAA1191, KRT222, ODAD2, NOD2, MDK, FRS2, ROCK1, TRPT1, ADCY6, TMEM87B, BRPF1, IBTK, LRRC7, EME2, MICAL3, MEF2C, KIRREL2, GABRB1, APLP1, LYPLAL1, EPHX3, DDX6, AOX1, PPP1R9A, INSIG2, PSMC2, EDEM2, EPS8, TAF9, IQCB1, ETFA, HEMK1, KIAA1549L, RNASEH2B, SMC4, LARP1, PI16, DBNDD1, SLC5A8, RDH10, XPO7, NBEAL1, UCN3, MDGA2, RAPGEF4, FLT1, XPOT, CFAP263, PLEKHB2, MYO9B, HMX1, MKX, SLC1A4, UTP20, COMMD4, MGARP, COPS5, LRRK2, PIGW, HINT3, REV3L, PMS1, MLPH, PLEKHG4, TEF, RASGEF1A, PPP2R1B, NOA1, SPATA25, SELE, WWC3, VPS41, GAREM1, FNTB, DHX35, KCNK16, UNC5A, TMEM141, DESI1, CTR9, ZDHHC21, KIAA1614, RAD51D, CADM2, MBD4, MON1B, SMARCE1, DBF4, DGKD, DCAF6, CCDC120, FARP1, TM6SF2, VPS13C, TBC1D19, RAB11FIP3, PFKM, ALDH1L2, CCDC110, NRDC, TMPRSS15, ACR, DCAF7, NUMA1, MAD2L1BP, PLCXD2, COL5A2, LRRC8B, USP46, ASPM, STN1, EPB41L4B, NMT2, MAPK12, NDUFAF6, ZNF420, SORL1, SMARCC2, GXYLT2, NAAA

Column: peerj-08-9822-s006.xlsx-Y_up_DAmiRNAs_oocyte_targets-genesymbol
Caption: 33 and 11 genes at CDS and 3′ UTR binding sites, respectively (Fig. 1, **Table S6**)  Target genes in mature oocyte and sperm  Click here for additional data file
Genes (763): EIF4G2, SLC20A1, MKNK1, EME1, HEY1, ACVR2A, KLF11, PPP2R5A, RABGEF1, DBN1, CNOT6L, PXK, TNRC6A, IDE, SLC39A12, ANGEL1, ELL3, RWDD4, TYW1, ABI1, TIMP3, TECTB, PPP1CC, ZNF24, ABCE1, UNC13C, NADK, SEC62, LRRC42, BAZ1B, NCOA2, PTGES3, DNAJC9, ABCF3, WSB1, TNRC18, IFT38, RUBCNL, VPS16, CSDE1, POLR1C, FAM161A, RHOA, INPPL1, USP15, STAR, HEY2, CAPN7, SUB1, DIP2B, RB1CC1, MARVELD2, SEC63, ESRP1, DDHD2, NRDC, PTPN11, TTN, USP1, DUSP12, SLC7A2, ABHD10, ZNF706, PDS5B, P4HB, E2F5, RIMS2, SORL1, API5, MCM7, COX7A2L, CHD4, CEP76, TMEM109, JAK1, TMEM181, UTP18, USP8, SF3B2, PFDN2, MCC, CAST, ZNF177, TXNRD1, SRRM2, PLEKHG1, GAB1, RPL15, HMGN4, AKAP9, LNX1, THAP5, CCDC73, PEX5L, RBM4B, CDH23, ATXN3, BMPR1B, CACNA2D1, SUPT16H, GOPC, IQGAP1, EBF1, TRMT6, TTC3, GOLM2, RFC5, EGLN3, LNX2, ABCB10, NFATC3, HYCC2, ERMP1, MLH1, MMAA, ARID1A, TRIM37, KBTBD8, VPS37A, KLHL8, ESF1, MAT2B, SPPL2B, MOSPD2, DLGAP5, USP28, PSME4, MCM10, SOD1, APAF1, FBXO3, BLM, BAZ2A, CEPT1, NAMPT, NEMF, WEE2, ARID2, NUBP1, TP53BP2, H1-8, ROBO1, TM7SF3, RBM17, ZNF215, ATXN7L1, AHCTF1, RPL21, ZMPSTE24, ARMC1, GPATCH8, RAB1A, UPF1, TAX1BP1, ABCA4, DCLK2, SWAP70, POGZ, ADCY3, EZR, PLCL2, PGRMC2, TFB2M, RPS24, FGF2, PPIG, NOLC1, SASS6, PAN3, ZNF266, SMC3, PLIN2, LATS2, ZBTB5, SIPA1L2, OCIAD1, DPP8, DHX32, CKAP5, MYH2, PPIL4, FSTL1, BPGM, DIRAS2, BORA, ARHGAP12, EIF4G3, PPM1E, NEDD4L, BRD4, RASA1, NCOR1, SEC22B, HACE1, ATP6AP1, CDC27, DCP1A, PPIP5K2, TBC1D14, RNF13, TSPAN5, STX18, RNF145, STRN, SLC25A26, ITSN2, MPHOSPH9, TTC16, RNF34, NDRG3, STRN3, MRM2, MAP3K1, SSX2IP, USP2, RAB10, ALDH2, ARIH1, ECHDC2, RPN1, NFRKB, SLAIN1, MTPAP, ILDR1, TCF7, SUCLG2, ZBTB2, MAGOH, FHIP2A, USP25, TTC24, SLC30A9, NUP58, ORC6, DAAM1, TMEM184C, LCMT2, SCN8A, NRSN1, RAF1, LRRC8B, CDK9, RAD51C, SNF8, LANCL1, CTNNA1, RHOF, DYRK1A, GGNBP2, UBE2O, KLHL27, CHUK, RIOK1, CMYA5, ENY2, MTMR2, NCKAP1, PALB2, NOAZFP, SMC2, PRDM2, GNPTAB, WDR26, EDEM3, STX7, ABR, ARCN1, SYCP3, UTP14A, PPP2R5E, TMEM68, ATP10D, ODC1, TENT5B, ZBTB43, PLEKHF2, EXT1, FEM1C, CYFIP1, EPC1, PLEKHA3, FAM107B, RAI14, EIF2AK1, FAM149B1, RERE, USP6NL, TP53I13, NID2, ASAP1, VPS35, FAM13C, WDR47, PAPOLA, SOS1, PRICKLE1, RAD21, DENND4C, FOXO3, ANKRD12, CERS2, NCAPG, TADA2A, YWHAG, PPP1CB, CETN2, CEP120, RNF14, CSK, DSCAML1, DBT, SUV39H2, SMC6, NUP107, ASAP2, PBRM1, SPRY1, DOCK7, ASF1B, SETX, RPGRIP1, AGPS, ATRX, GPR151, NAV2, LPIN2, UQCRH, NETO2, CA9, NIPBL, USP37, SKP1, APH1B, PSMA5, ARID4A, TTC27, SUGT1, SAMD8, PRKD3, GPBP1, MTIF3, MCF2, UBE2H, NUFIP2, ST13, NUDCD1, GRPEL2, EEF1E1, KIAA0753, LAPTM4A, PDLIM1, HPS3, TAOK1, PHTF1, HIBADH, PATJ, DICER1, CWC25, RPUSD3, SERINC3, AASDH, GOLGA4, GOLIM4, CERT1, GPR61, ATP5F1A, NUP160, TM9SF3, RAD23A, TKTL1, ITGA2, EXOSC9, RPA2, TENT2, DNAAF10, FARP1, INTS9, TG, CDC40, DEK, MEST, GTF2F2, RNF149, VCL, RNF10, ADORA2B, PPFIA1, S100PBP, ADAMTS18, TBCE, GTPBP4, EP400, LPCAT3, MOB1A, HMBOX1, QSER1, SRPK2, HNRNPK, BBS2, MARF1, USP34, PKNOX1, NHSL1, INSIG2, GNPTG, CTR9, KALRN, SKP2, NSD2, GPATCH1, CHEK1, FRAT2, FRYL, ANLN, UACA, CSTF1, PDIA4, NASP, KAT6B, PLAA, TASOR, TMEM131, LRIG3, LEO1, PTAR1, CLIP1, TJP1, IREB2, PRUNE2, PPM1B, SYTL2, ZNF830, OSBPL8, CEP57L1, JARID2, ZC3HAV1, SACM1L, PDCD2L, DPPA3, OXSR1, SYNCRIP, PMP22, TP53INP1, EIF3A, PARP12, CARMIL1, SRP72, TRIM36, USP35, MKLN1, TNRC6B, EIF5, HMGN2, IARS1, FBXO21, ANK3, DCAF7, RAD51AP1, MED13L, CIRBP, TRIM24, ANKLE2, USP32, TUBGCP4, LETMD1, FAM168B, CCAR1, DLG5, SUN2, MID1, SNW1, ACVR1, AFG2A, KLHDC2, NR2C1, TIPARP, MTMR12, FAM120A, PRKACB, CCNB2, ATF6, DCAF4, EIF2S3, ACADSB, PHF10, FTSJ3, CTNS, LINGO2, NUP98, METTL6, POC1B, CLK3, RANBP9, CTSB, NCOA6, VPS50, CEP135, CECR2, PSMC5, XPO4, HP1BP3, PRR14L, GIGYF2, CUX2, PLAUR, PBK, SCAF11, ATG14, DCAF1, DDX21, RRN3, RALGPS2, RIOK3, RDH11, GNPDA2, UBAP1, ADIPOR1, PHF13, ANKRD17, BIRC6, RIC3, FBXO11, ELAC2, ACSL3, HSP90AA1, RNF115, CCDC152, WBP4, ZFP91, OSBPL1A, PPARGC1A, SLC25A44, RAD50, MAP2K1, TSPAN3, CENPE, BIRC5, TBC1D23, CBFA2T2, THUMPD2, RAB2A, RYR3, SHCBP1, AKTIP, CHMP5, THOC2, PKD1L3, DLX6, DDOST, NOL9, FAM20B, ECT2, ATP5PB, CEP78, ELK4, SENP6, IFRD1, YTHDF3, SFI1, POLDIP3, MALT1, NAA35, SYNE2, LRIG1, OPA1, ZNF750, ITPRID2, ELOVL5, GRSF1, CLSTN1, EIF3E, ZNF79, PPP4R2, YBX1, HMGN1, UBE2Q1, RAPGEF4, KCMF1, ZNF280D, CSE1L, TPD52L2, RNF114, DYNC2I2, AUTS2, SEC16B, ABL1, LIG3, RHOQ, HNRNPF, PCGF5, PPME1, KCTD13, RDX, SNAP23, KPNA3, HNRNPUL1, CBLB, MAP3K3, KIF4A, SMARCC2, TPP2, STAG1, WDR76, PDE8A, WDR75, FERMT2, SMAD5, DCLRE1A, NAA50, SNTB2, TRIP12, XRCC2, HMCN1, NPC1, TESC, CACHD1, OCLN, ETAA1, SPAG9, SNX25, PTPN3, RIPK1, CCDC66, MAPK8IP3, TUFT1, PNO1, CTDSPL2, SGO1, PPP4C, PSMD11, KIF15, ITGAE, NCOA5, REV3L, TANK, DNAJC16, DONSON, TTC28, SLC25A13, KIF3A, PAN2, RNFT1, NAA15, AP3M1, MSX1, MELK, CREBBP, JAG1, EIF4A2, FEZ2, HMGB2, VCF1, SEC31A, NUDT21, GLUD1, AIMP2, OTUD3, SLC25A21, RCOR2, QRSL1, QPCTL, PDE6A, ZRANB3, TTC9C, SF1, TMEM39A, GPT2, ARID5B, YWHAB, RICTOR, MIA3, CCDC88A, EPB41L5, MEGF11, GTF2A1, SLC12A5, AKAP11, MSI1, PALS1, DNMBP, ESPL1, PTTG1, CARMIL2, SEC23A, FARSB, TMED6, TET2, SF3B1, TMEM14C, SPON1, SPATS2, SMAD2, PNLDC1, CDH1, SEC23B, DMTF1, PRC1, CFB, SEMA4D, NLRP9, CAND2, TMEM131L, SHC1, SPTLC1, KANK1, CTNNB1, SCRG1, TXNDC11, SSB, UBXN4, SLC18A2, KIF18A, IGF2R, MKRN2, TRIM13, CSTF3, NMD3, RGS16, RPL7L1, PROSER1, KDM1A, LIX1, ANKRD46, CS, RIT1, RALGAPB, SLC25A30, PLEKHB2, SMAD1, RNPC3, LMAN1, KIF23, SPTBN1, PRRC2C, CDCA3, ECHDC1, MRPL15, ZNF292, YME1L1, KIF5C, IFNGR1, YWHAZ, WAC, SETDB1, NCBP2, HBS1L, FBXL14, DHX40, TMOD1, SPG21, CCNI, APBB2, ING3, HERPUD2, ZNF354A, PTPN13, RFX7, RPS2, MSN, TP53BP1, CSPP1, TPK1, GCA

Column: peerj-08-9822-s006.xlsx-X_up_DAmiRNAs_oocyte_targets-genesymbol
Caption: 33 and 11 genes at CDS and 3′ UTR binding sites, respectively (Fig. 1, **Table S6**)  Target genes in mature oocyte and sperm  Click here for additional data file
Genes (219): CMYA5, SLC44A5, CENPE, ETFA, SNX25, RPL35A, STT3B, RTF1, PDIA6, NUFIP2, EYA1, OSBPL8, TIPE1, PARN, PAN2, NRDC, ALKBH2, CREBBP, TP53BP2, PAN3, CNOT6L, REV1, TMEM9B, BYSL, KCTD3, FAM169A, CLIP1, CSTF1, TEX10, EPB41L4B, SP140L, UBE2N, FAM184A, RAD50, ITGAE, ESPL1, MAP4K5, PLEKHB2, HPS3, YBX2, CARM1, ITSN1, CDC27, PLEKHG1, SPIRE1, LCMT2, GIGYF2, FAM149A, EDEM2, USP37, DCLK2, SMAD2, ELOVL6, MYO6, SF3A3, SYTL2, FHIP2A, NUP98, CUL7, SPPL2B, TYW1, ADAM10, HDAC1, MFSD6, SORL1, NOP58, NCOA4, LINGO2, SRSF2, CSE1L, NRSN1, ABL1, CENPF, LCA5, PPP2R1B, NIPBL, PIGW, RNF19B, USP48, DENND4C, FRAT1, PROSER1, TFG, TENT4A, ESRP1, SEC61A2, PRKCH, CUX2, PDS5B, NAA15, KIAA0753, RERE, EFEMP1, ZFR, ZFX, GLCE, CEP192, ASPM, SLC16A11, TP53I13, CTTN, RHOQ, GNPTAB, GDF9, MARF1, NFATC3, TUBG2, NUP107, SLC39A10, RALGPS2, TIPARP, PIP5K1C, REV3L, ROBO1, TRPT1, NSF, RNF169, PAPOLA, DCAF7, COPA, AKAP11, FAM20B, GTPBP4, UBB, ZNF280D, ST13, DNAJA1, TBC1D14, SRPK2, SLC16A1, DIP2B, ZBTB5, SUPT16H, ZMYND8, SLC7A6OS, THAP9, MAL2, FARSB, PEX10, GPCPD1, CTR9, VAPA, ATRX, CHUK, SFRP1, ACVR2A, NEDD4L, DKK2, TTN, CFB, CDH23, PDHA1, PATJ, ANK3, RIC3, SLC39A12, BRCA2, DOCK9, MYO5B, KCMF1, GNB1, MBD4, DDX25, SMC4, ASPHD1, SLC15A4, GNPDA2, STRAP, DBN1, UBIAD1, RFX7, INSIG2, CTSZ, ACBD3, ZBTB43, RAPGEF4, METTL9, SEC16B, MCC, MAD2L1BP, VCL, JAG1, DPP8, ITGB1, CECR2, FRYL, MYADM, ITGA2, RAB7A, SLC6A8, XPOT, DHX40, NAMPT, POLR3K, AZIN1, IQCB1, MAP3K1, BIRC6, APH1B, SLC1A5, SNAP23, SMARCC2, NFRKB, LYPLAL1, CA9, TMEM39A, HMCN1, TADA2A, LRRC8B, ZC3H14, STRBP, CEBPG, RPL15, DOCK7, SETX, FARP1, USP46, PGM2, IARS1

Column: peerj-08-9822-s006.xlsx-Y_up_DAmiRNAs_sperm_targets-genesymbol
Caption: 33 and 11 genes at CDS and 3′ UTR binding sites, respectively (Fig. 1, **Table S6**)  Target genes in mature oocyte and sperm  Click here for additional data file
Genes (171): LAPTM4A, TAX1BP1, ODF2, DDX5, CFAP97, HNRNPK, HSP90AA1, CEP152, KIF27, DNAJC24, AKTIP, HSPA13, RPL21, RBM4B, RPL34, TMBIM6, EEF1B2, RPS24, HDGFL1, CCAR1, SRP72, HNRNPA2B1, RPL24, EHBP1, UQCR11, PIGF, RPL32, USP15, SOD1, RPS4X, CHN1, GSG1, FAR1, RPGRIP1, FAM170A, CETN2, ARL14EPL, GSTO2, PLD1, RANBP9, TSPAN5, NDRG3, KIF5C, SPATA19, GDPD1, DERL2, DRG1, CLK4, ARMC10, SHCBP1L, COX7A2L, CSDE1, TRIM13, ATXN3, CYLC1, NDUFAF3, SPATA3, INSL6, PDIK1L, CRYAB, MRPS24, CCNB2, HMGN2, GK2, CLGN, ACRV1, ATP5PB, TSACC, PDILT, ZNF706, PTP4A1, ZNF266, GGNBP2, AKAP4, ATP5MF, MRPL57, CAPNS1, TRIM36, DNAJC9, YME1L1, TFDP2, ENO1, RNF139, GALNTL5, ATP2C1, TMCO2, YWHAZ, TTLL9, UBE2H, UQCRB, PMFBP1, EIF2S2, STMN1, NUP50, RWDD1, UBXN4, SSX2IP, SOCS7, SSRP1, SF3B1, RPL3, DCTN6, CCDC174, TEX30, KLHDC2, TENT4B, DRC9, NOAZFP, RHOA, SPAG6, OSER1, IFT57, RBM5, CCT6B, PLCZ1, MAP9, PTRH2, ISCU, SRPK2, PTGES3, AIMP1, MEIG1, LPIN1, EIF4G2, RPL7, TPPP2, KCMF1, PPP1CC, LRRD1, KIF2A, CWC25, LEO1, DNAJC5B, LGALSL, PALM2AKAP2, ZRANB1, KIF3A, CCDC152, UQCRH, GMFG, NACA, EAPP, GOLGA4, CEP83, YBX1, TUT7, PTTG1, ARMC12, GARIN1B, TSG101, TXNDC17, PARK7, VGLL3, MAGOH, EIF5, CSF3R, CHMP5, SKP1, CCDC110, PRKCQ, RPS2, ADAD1, RPN2, ADAM32, NDUFB8, CABYR, EIF3E, RASSF8, DRC2, GNL2, RPL14

Column: peerj-08-9822-s006.xlsx-X_up_DAmiRNAs_sperm_targets-genesymbol
Caption: 33 and 11 genes at CDS and 3′ UTR binding sites, respectively (Fig. 1, **Table S6**)  Target genes in mature oocyte and sperm  Click here for additional data file
Genes (37): H3-5, DDX25, SP140L, HINT3, BAZ2B, RTF1, BOLL, STT3B, GDPD1, PSMC2, UBE2N, GSG1, RBM5, ZRANB1, TUBA1B, CCDC110, KCMF1, COPS5, DNAJA1, SRPK2, CFAP263, MKRN1, RPL35A, UBB, PLD1, DDX5, SMIM7, CD52, CD68, WBP2NL, ASB11, YBX2, MAP9, PAFAH1B1, SPATA6, KNSTRN, TAF9
